Source: Rummagene, which extracts columns of genes from supplementary tables. Genes are given as human symbols even where the study used another organism, and not in the table's order.

Genes (16): ARX, ASPM, CCND2, DYNC1H1, FGFR3, FKTN, FLNA, GRIN1, MCPH1, NFIX, NIPBL, POMT2, TSC2, TUBB2B, TUBB3, USP9X
Column: 10-1055-a-2467-3362.nxml--Gene_mutation

Paper: PMC12500338
